Gene lists read by software from the paper's tables and supplementary files (Rummagene). Names were converted to human gene symbols, whatever the organism studied; row order is not kept.

Genes (15): GCLM, FECH, GSS, GSR, SCD, FTH1, TFRC, ABCB6, MT1G, GCLC, FTL, G6PD, SLC7A11, GPX4, TXNRD1
Column: fnins-14-00267.nxml--Gene
Caption: relationship between Nrf2 and the key pathways for ferroptosis regulation has already attracted attention (**Table 1**)  NRF2 target genes are involved in regulating ferroptsisIron Homeostasis-RelatedHMOX1 (HO-1)TFRCFTH1FTLSLC40A1 (FPN1)BLVRA/BSLC48A1 (HRG1)ABCB6FECHGPX4 Synthesis-RelatedSLC7A11GCLMGCLCGSSGSRTXNRD1Lipid Peroxidation-RelatedGPX4SCD1SHP (NR0B2)PPAR-γOthersMT1GG6PDmiR-7

Paper: PMC7186402
